Paper: PMC10934642
Gene lists read by software from the paper's tables and supplementary files (Rummagene). Names were converted to human gene symbols, whatever the organism studied; row order is not kept.

Column: polymers-16-00583.nxml-Table_3-Composite_Label
Genes (6): C7, C9, C6, C2, C4A, C3
